Paper: PMC12137721
Gene lists read by software from the paper's tables and supplementary files (Rummagene). Names were converted to human gene symbols, whatever the organism studied; row order is not kept.

Column: 42003_2025_8128_MOESM3_ESM.xlsx-Fig1I-Unnamed_2
Genes (104): GDAP1L1, JMJD1C, PLEKHG4B, CHD2, AIFM2, GNAS, PRMT2, DGCR6L, INPP5F, DGCR6, CST1, NLGN2, FDX2, DLK1, NAV2, RAB7A, NAPRT, ACOT11, OVCH2, NUDT12, FGF12, UBE3A, ARVCF, AXL, TP53, ALKBH3, ST8SIA1, LPAR6, TFPI2, PDPR, ZNF714, RAPGEF5, THUMPD2, RBP5, RNF141, FAM149A, SGCE, MELTF, ATP5MK, SLC4A7, DIO3, SH3BP2, ACCS, GRB10, CLDN23, USP4, ICA1L, GNG7, CBR1, R3HCC1, LIN28B, SNU13, GRID2, PHLDA2, DNMT1, AGBL3, TRAPPC9, PHACTR2, L3MBTL1, NAA60, MOCS1, PCK2, GLI3, TIGAR, KLHDC10, ZNF331, MCCC1, EXD3, PDE6B, ZFP90, SLC67A1, MRPL44, FAM174B, RHOBTB3, CALCR, RAC1, PPP1R9A, IGF2, RB1, SEPTIN4, OSBPL5, SPA17, THAP3, BLCAP, CD83, PROSER2, SFRP2, AGO1, PARD6G, NTM, ZNF385D, ART5, CUL7, PLAGL1, PRKAG2, ZNF396, DIRAS3, ZNF215, PKIA, SIAH1, IRF7, PAK1, MAGI2, FAM50B

Column: 42003_2025_8128_MOESM3_ESM.xlsx-Fig1I-Unnamed_3
Genes (46): HARBI1, THOC3, HLA-A, NDUFAF3, SDF2, IFI27L2, DHRS2, MRPS11, STAM, MYG1, GLIPR1L1, HLA-DQB1, CDK11B, PPM1D, PACSIN3, LYSMD1, TUBB2A, SURF6, H2AC14, H2AC15, VWCE, ANP32E, CFAP298, NANOGP8, TRIM8, WDR47, HLA-C, HNRNPA1L3, PRXL2C, MAZ, RASEF, EIF3C, BOK, EXOSC6, TXNIP, ABCE1, PTPN23, IFITM1, HDAC1, RPL7A, NAIF1, TNNT1, APPBP2, HLA-DRB1, GSTK1, C6orf52

Column: 42003_2025_8128_MOESM3_ESM.xlsx-Fig2B-gene; 42003_2025_8128_MOESM3_ESM.xlsx-Fig2C-gene; 42003_2025_8128_MOESM4_ESM.xlsx-Supplemental_Data_2-gene; 42003_2025_8128_MOESM5_ESM.xlsx-Supplemental_Data_3-gene
Genes (107): SPA17, RHOBTB3, IRF7, NLGN2, ARVCF, GRID2, KLHDC10, USP4, PHLDA2, ZFP90, DLK1, AXL, FAM174B, SLC67A1, PHACTR2, DGCR6L, FGF12, AGO1, THAP3, PKIA, TIGAR, EXD3, CD83, ST8SIA1, CALCR, DIO3, ACCS, DGCR6, PPP1R9A, MAGI2, NUDT12, SEPTIN4, PARD6G, DNMT1, ART5, MOCS1, FDX2, R3HCC1, RBP5, RNF141, NAV2, TP53, SFRP2, L3MBTL1, SH3BP2, ALKBH3, RAC1, PDPR, AGBL3, ZNF385D, OSBPL5, MCCC1, PAK1, BLCAP, SIAH1, ICA1L, UBE3A, CST1, NDN, PLEKHG4B, PRMT2, PLAGL1, MRPL44, IGF2, FAM149A, NAA60, CLDN23, PCK2, PRKAG2, PEG10, SNURF, PDE6B, ZNF396, CBR1, INPP5F, NAPRT, FAM50B, NTM, TFPI2, DIRAS3, CHD2, ZNF215, CUL7, AIFM2, OVCH2, ZNF714, JMJD1C, LPAR6, ZNF331, RB1, ATP5MK, SNRPN, ACOT11, GLI3, SLC4A7, LIN28B, TRAPPC9, RAB7A, SNU13, RAPGEF5, GNG7, THUMPD2, PROSER2, GNAS, GRB10, SGCE, MELTF

Column: 42003_2025_8128_MOESM3_ESM.xlsx-Fig2E-gene; 42003_2025_8128_MOESM3_ESM.xlsx-Fig2F-gene; 42003_2025_8128_MOESM6_ESM.xlsx-Supplemental_Data_4-gene; 42003_2025_8128_MOESM7_ESM.xlsx-Supplemental_Data_5-gene
Genes (57): FDX2, ZNF331, NAA60, THUMPD2, SPA17, USP4, ZFP90, PAK1, SGCE, IRF7, ATP5MK, GRB10, JMJD1C, ALKBH3, NAPRT, CBR1, GNAS, RNF141, RAB7A, AGO1, RB1, SLC4A7, NUDT12, UBE3A, PEG10, AXL, DGCR6L, PRMT2, SIAH1, FAM174B, TP53, LIN28B, DNMT1, R3HCC1, PRKAG2, ZNF714, PHLDA2, PCK2, SNURF, NDN, PHACTR2, SNU13, TIGAR, BLCAP, MRPL44, SNRPN, RAC1, MOCS1, FGF12, RHOBTB3, SFRP2, PLEKHG4B, ART5, CHD2, INPP5F, MCCC1, THAP3

Column: 42003_2025_8128_MOESM4_ESM.xlsx-Supplemental_Data_2-ensembl_id; 42003_2025_8128_MOESM5_ESM.xlsx-Supplemental_Data_3-ensembl_id
Genes (106): ALKBH3, JMJD1C, CBR1, SPA17, RBP5, KLHDC10, SNRPN, PAK1, PKIA, CD83, GRID2, CST1, ZNF215, DLK1, NUDT12, NAV2, PLAGL1, INPP5F, AGBL3, ZFP90, OVCH2, ATP5MK, ZNF331, GRB10, R3HCC1, PDPR, CLDN23, MELTF, MOCS1, IGF2, ICA1L, DNMT1, PCK2, NDN, SLC67A1, DIRAS3, MRPL44, PHACTR2, SLC4A7, ZNF714, PRMT2, PEG10, TP53, L3MBTL1, OSBPL5, DGCR6L, PROSER2, FAM149A, ST8SIA1, SFRP2, FDX2, AIFM2, RAB7A, RHOBTB3, GNG7, PPP1R9A, RB1, LIN28B, ZNF385D, SEPTIN4, MAGI2, UBE3A, USP4, NAPRT, TIGAR, THAP3, ACOT11, DIO3, GLI3, RAC1, THUMPD2, ACCS, TRAPPC9, DGCR6, EXD3, PRKAG2, FAM174B, FAM50B, PLEKHG4B, NTM, IRF7, FGF12, CHD2, PHLDA2, RAPGEF5, MCCC1, ART5, LPAR6, ZNF396, SIAH1, PDE6B, SH3BP2, ARVCF, SNU13, CALCR, AGO1, BLCAP, AXL, SGCE, NLGN2, RNF141, GNAS, PARD6G, CUL7, NAA60, TFPI2

Column: 42003_2025_8128_MOESM6_ESM.xlsx-Supplemental_Data_4-ensembl_id; 42003_2025_8128_MOESM7_ESM.xlsx-Supplemental_Data_5-ensembl_id
Genes (56): NDN, USP4, BLCAP, MCCC1, PHACTR2, SGCE, TP53, THAP3, AGO1, NAA60, TIGAR, SLC4A7, ALKBH3, PEG10, ATP5MK, UBE3A, GRB10, AXL, RNF141, INPP5F, LIN28B, SFRP2, ZNF331, DNMT1, DGCR6L, MOCS1, ART5, RAB7A, ZNF714, CHD2, SNRPN, FGF12, PRKAG2, GNAS, PLEKHG4B, SPA17, FDX2, MRPL44, SNU13, NAPRT, CBR1, PCK2, RHOBTB3, RAC1, SIAH1, JMJD1C, R3HCC1, NUDT12, THUMPD2, FAM174B, PHLDA2, PAK1, PRMT2, ZFP90, IRF7, RB1

Column: 42003_2025_8128_MOESM10_ESM.xlsx-Supplemental_Data_8-ensembl_id
Genes (102): RNF141, CST1, ST8SIA1, RHOBTB3, SEPTIN4, IGF2, AGO1, PAK1, ZNF714, PPP1R9A, PARD6G, LIN28B, NAPRT, MCCC1, IRF7, CHD2, DGCR6, MAGI2, MOCS1, SFRP2, TP53, ATP5MK, SGCE, ZNF331, ICA1L, SIAH1, SLC4A7, KLHDC10, ALKBH3, CD83, SPA17, L3MBTL1, FDX2, RAB7A, TIGAR, CUL7, PRKAG2, PCK2, PKIA, DGCR6L, PDE6B, NLGN2, DNMT1, ACCS, PROSER2, PDPR, PLEKHG4B, PLAGL1, RAPGEF5, EXD3, ART5, UBE3A, TFPI2, SNU13, R3HCC1, NTM, AIFM2, PHACTR2, NAA60, RAC1, THUMPD2, NDN, AXL, INPP5F, BLCAP, RB1, ZNF215, OSBPL5, SH3BP2, AGBL3, MELTF, JMJD1C, ZFP90, GNAS, THAP3, FGF12, MRPL44, GLI3, DLK1, SLC67A1, SNRPN, CBR1, ARVCF, GRID2, ZNF385D, TRAPPC9, PRMT2, DIRAS3, PEG10, RBP5, GNG7, ACOT11, FAM149A, CLDN23, NAV2, NUDT12, USP4, FAM50B, FAM174B, LPAR6, PHLDA2, GRB10

Column: 42003_2025_8128_MOESM10_ESM.xlsx-Supplemental_Data_8-gene
Genes (103): DNMT1, MRPL44, SPA17, ART5, DIRAS3, SNU13, MELTF, RB1, RNF141, FAM149A, MCCC1, TRAPPC9, TP53, SFRP2, PDE6B, ACOT11, ATP5MK, DGCR6, ZNF215, ZNF331, SNURF, PHACTR2, AGBL3, NAPRT, SH3BP2, THUMPD2, PPP1R9A, PDPR, SGCE, ALKBH3, AIFM2, CLDN23, CHD2, L3MBTL1, ICA1L, MOCS1, ZFP90, PEG10, CD83, FGF12, NUDT12, RHOBTB3, ST8SIA1, PRKAG2, PCK2, LIN28B, THAP3, CST1, NTM, INPP5F, ARVCF, AXL, GRID2, TIGAR, MAGI2, ZNF714, FDX2, SIAH1, USP4, NDN, ACCS, RAB7A, SLC4A7, PLEKHG4B, KLHDC10, GLI3, R3HCC1, PKIA, GRB10, EXD3, RAPGEF5, OSBPL5, PARD6G, JMJD1C, RAC1, CBR1, RBP5, FAM50B, LPAR6, NLGN2, SLC67A1, PRMT2, TFPI2, GNAS, DGCR6L, SNRPN, IGF2, NAV2, PHLDA2, BLCAP, ZNF385D, CUL7, PROSER2, DLK1, FAM174B, AGO1, PAK1, IRF7, PLAGL1, SEPTIN4, NAA60, GNG7, UBE3A

Column: 42003_2025_8128_MOESM12_ESM.xlsx-Supplemental_Data_10-ensembl_id; 42003_2025_8128_MOESM12_ESM.xlsx-Supplemental_Data_10-gene
Genes (67): PHACTR2, ZFP90, DNMT1, ZNF385D, SLC67A1, R3HCC1, GNAS, RAB7A, NAA60, FGF12, ZNF215, TIGAR, CBR1, PRMT2, AGO1, PDPR, PAK1, CD83, RAC1, MOCS1, TP53, ACCS, PDE6B, SFRP2, NUDT12, ART5, PLEKHG4B, RNF141, TRAPPC9, SNU13, EXD3, IRF7, THAP3, PARD6G, PCK2, DLK1, CLDN23, CHD2, OSBPL5, FDX2, NLGN2, MCCC1, THUMPD2, CALCR, ZNF331, NTM, SH3BP2, ARVCF, NAV2, ALKBH3, CUL7, AIFM2, TFPI2, SEPTIN4, INPP5F, GLI3, USP4, SLC4A7, RHOBTB3, ATP5MK, MRPL44, KLHDC10, DGCR6L, PRKAG2, GNG7, LIN28B, ST8SIA1

Column: 42003_2025_8128_MOESM13_ESM.xlsx-Supplemental_Data_11-ensembl_id
Genes (99): THUMPD2, AXL, SFRP2, AGBL3, RB1, AGO1, MOCS1, PROSER2, KLHDC10, ARVCF, ART5, TFPI2, LIN28B, TP53, OVCH2, AIFM2, BLCAP, SLC67A1, UBE3A, NAPRT, ZNF331, PEG10, THAP3, CD83, FDX2, RAB7A, L3MBTL1, ACCS, MRPL44, FAM149A, TRAPPC9, ACOT11, SGCE, ZNF215, PHACTR2, PDE6B, NLGN2, ALKBH3, PPP1R9A, ZNF714, NAV2, PDPR, RHOBTB3, PRKAG2, RAC1, NAA60, PLEKHG4B, PAK1, RAPGEF5, TIGAR, DGCR6L, ST8SIA1, GNG7, GRID2, PRMT2, SLC4A7, IRF7, SEPTIN4, RBP5, PKIA, GNAS, SH3BP2, CST1, JMJD1C, CUL7, IGF2, INPP5F, EXD3, NDN, CALCR, MAGI2, CHD2, GRB10, FGF12, NUDT12, NTM, DLK1, SNU13, PLAGL1, DGCR6, CLDN23, PCK2, SNRPN, R3HCC1, USP4, ZNF385D, ZFP90, FAM174B, GLI3, CBR1, SIAH1, ATP5MK, MCCC1, DNMT1, PHLDA2, RNF141, PARD6G, OSBPL5, LPAR6

Column: 42003_2025_8128_MOESM13_ESM.xlsx-Supplemental_Data_11-gene
Genes (100): OVCH2, PHLDA2, SNRPN, DGCR6L, SEPTIN4, FDX2, PRMT2, LIN28B, ZNF714, PDE6B, SH3BP2, GRID2, TFPI2, SGCE, PEG10, SLC4A7, BLCAP, RAPGEF5, ATP5MK, TIGAR, IGF2, SFRP2, CBR1, NLGN2, GNAS, THUMPD2, SNURF, MOCS1, RB1, CUL7, MRPL44, AGO1, GNG7, NTM, ACCS, RNF141, ST8SIA1, GRB10, INPP5F, CST1, THAP3, MCCC1, AGBL3, CD83, SNU13, LPAR6, PCK2, DGCR6, SLC67A1, PRKAG2, AXL, GLI3, ART5, NAA60, RHOBTB3, DLK1, EXD3, JMJD1C, ARVCF, PLAGL1, CLDN23, ZNF385D, OSBPL5, CHD2, FGF12, FAM174B, RAB7A, NDN, PROSER2, FAM149A, TRAPPC9, KLHDC10, USP4, UBE3A, PKIA, ZNF215, RBP5, PHACTR2, ALKBH3, L3MBTL1, MAGI2, TP53, PDPR, SIAH1, AIFM2, NAPRT, ACOT11, CALCR, PARD6G, NAV2, RAC1, ZFP90, R3HCC1, ZNF331, PPP1R9A, DNMT1, PLEKHG4B, NUDT12, IRF7, PAK1
